Paper: PMC12875246
Gene lists read by software from the paper's tables and supplementary files (Rummagene). Names were converted to human gene symbols, whatever the organism studied; row order is not kept.

Column: peerj-14-20675-s005.csv--region
Genes (12): MT-ND2 MT-ATP6 MT-ND3 MT-ATP8 MT-CO2 MT-CO3 MT-ND4L MT-ND6 MT-ND5 MT-ND4 MT-ND1 MT-CO1
